Gene lists read by software from the paper's tables and supplementary files (Rummagene). Names were converted to human gene symbols, whatever the organism studied; row order is not kept.

Genes (16): ACSL4 CDK6 CHD5 EPHB6 FOXD1 HDAC9 PHF19 SATB2 SIRT1 SOX11 SOX4 SPARC SRCIN1 VHL ZEB2 ZNF217
Column: jcav13p2933.nxml--Downstream_target
Caption: other targets. The targets and the effects of miR-211 are explicitly shown in Table **3**  Targets of miR-211 known to be involved in cancersSOX11HMGA2SIRT1SPARCMMP9SOX4MUC4SRCIN1ZNF217EPHB6EzrinSATB2ZEB2ACSL4FOXD1SNAI1CHD5CDK6HDAC9Cyclin D1/CDK6PHF19RAB22AIL-10RαNUAK1BRN2Bcl-2VHL

Genes (24): ACSL4 BCL2 CDK6 CHD5 EPHB6 FOXD1 HDAC9 HMGA2 MMP9 MUC4 NUAK1 PHF19 POU3F2 RAB22A SATB2 SIRT1 SNAI1 SOX11 SOX4 SPARC SRCIN1 VHL ZEB2 ZNF217
Column: jcav13p2933.nxml--Target

Paper: PMC9330454
